Source: Rummagene, which extracts columns of genes from supplementary tables. Genes are given as human symbols even where the study used another organism, and not in the table's order.

Genes (34): PECAM1, WNT2, H2AX, ENO2, PTPN5, PARP1, SMARCC2, CYP2E1, HDAC1, FOXA2, ARID1A, KRT10, AQP9, CD24, SLC9A3, KRT8, SMARCC1, HHEX, PROX1, CD14, CD4, HDAC2, LOX, UCP1, KRT5, LYVE1, MYC, MUC2, KRT19, LOC102723407, CXCL13, PTPRC, CD44, GATA3
Column: v1.xml-Table_2-Antibody

Paper: PMC6033701
